Paper: PMC12048643 (part 12 of 15)
Gene lists read by software from the paper's tables and supplementary files (Rummagene). Names were converted to human gene symbols, whatever the organism studied; row order is not kept.

Column: 44318_2025_409_MOESM3_ESM.xlsx-regulonTargets-POLR2A
Genes (1001): AASDHPPT ABCA6 ABCB8 ABCG4 ABHD10 ABHD14A ABHD14B ABHD16A ABHD8 ABI1 ACAP2 ACBD6 ACHE ACIN1 ACTR8 ADD1 ADGRE2 ADI1 ADTRP AFG2B AFTPH AGBL1 AGO3 AHCTF1 AHCYL1 AICDA AIFM2 AKAP13 ALAD AMZ2 ANAPC4 ANGEL2 ANGPT4 ANKRD12 ANKRD16 ANKRD49 ANKRD50 ANKS3 ANXA8 AP1M1 AP1S1 AP3B1 AP5S1 APBB1 APMAP APPBP2 ARF5 ARFGAP3 ARFGEF1 ARHGAP15 ARHGAP21 ARHGAP35 ARHGAP39 ARHGAP5 ARHGEF11 ARHGEF12 ARHGEF2 ARID4B ARK2N ARL3 ARMC3 ARMC5 ARNT ARPC5 ARPP21 ARSG ASB7 ASCL2 ASH1L ASXL1 ATAD2B ATF1 ATF6 ATF6B ATF7 ATG10 ATG12 ATG14 ATG2A ATMIN ATN1 ATOH7 ATP6V1F ATXN3 AZIN2 B3GALT1 B3GAT3 BACH1 BAIAP2 BCAP29 BCL2L2 BEX4 BHLHE40 BIRC2 BIRC6 BLTP3A BOD1L1 BOLA1 BORCS7 BPNT1 BRD10 BRMS1L BTBD10 C15orf40 C16orf46 C19orf12 C2CD5 C2orf42 C2orf66 C5orf15 C5orf24 C6orf89 C7orf25 C8orf48 C9orf85 CA11 CABLES2 CALCOCO2 CAMK1G CAMSAP2 CAPN13 CAPN5 CAPNS1 CAPSL CAPZA1 CARD6 CASP9 CBY1 CCDC102A CCDC106 CCDC174 CCDC177 CCDC186 CCDC50 CCDC71L CCDC97 CCM2L CCNDBP1 CCNG2 CCNP CCNYL1 CCSER2 CD276 CDC25B CDC27 CDC42BPB CDC42EP5 CDHR2 CDK11A CDKL5 CDKN2C CDKN2D CENPC CENPT CEP44 CEP95 CERCAM CFAP418 CFAP69 CHCT1 CHD2 CHD4 CHD6 CHD8 CHD9 CHMP4B CHRDL1 CHTF8 CIAPIN1 CIC CILK1 CIRSR CLASP1 CLCN3 CLCN7 CLDN19 CLEC2B CLIC1 CLIP1 CLMB CLN3 CMTR1 CMTR2 CNIH4 CNOT12 CNOT4 CNP CNRIP1 COBL COG1 COG3 COG4 COG8 COMMD7 COQ9 CREB1 CREB3 CREBBP CRHBP CRNKL1 CRTC2 CRTC3 CSAD CSNK1A1 CSNK1D CSRNP2 CTDSP2 CTF1 CTNNA1 CTNNB1 CTNND1 CTR9 CTXN3 CUL4B CXorf38 CYB561A3 CYB561D1 CYB561D2 CYB5R3 CYLD CYSLTR1 CYTH3 D2HGDH DAPK3 DAZAP2 DBN1 DCAF10 DCAF5 DCHS1 DCTN1 DCTN5 DDAH2 DDRGK1 DEGS2 DENND5A DGAT1 DGKD DIP2A DIS3L2 DKK2 DLEC1 DLGAP1 DMWD DNAJB14 DNAJB2 DNAJC16 DNAJC18 DNAJC25 DNAL1 DNPEP DOCK2 DOCK7 DPF2 DUSP22 DVL3 DYNC1H1 DYNC1I2 DYNC2H1 DYNC2I2 DYNLL1 DYNLRB2 DYRK3 EEA1 EFCAB7 EFEMP1 EFHC1 EFNB1 EGLN2 EHBP1L1 ELAC1 ELF1 ELF2 ELMO2 ELMOD2 EML2 ENDOV ENOX2 ENTPD6 EOLA1 EP300 EPC1 EPC2 EPG5 EPHA6 EPM2AIP1 ERBIN ERCC1 ERCC6 ERCC6L2 ERLEC1 ERP29 ESX1 ETFB EVA1B EVI5 EXD1 EXO5 EXOC2 EXOC3 EXOC3L4 EXOC7 EXOC8 FAHD1 FAM107A FAM111A FAM114A2 FAM135A FAM193B FAM217B FAM3A FAM53C FANCF FBRS FBXL12 FBXL5 FBXO11 FBXO21 FBXW5 FCHO2 FECH FERRY3 FGF6 FHIP1B FHIP2A FHIP2B FIZ1 FMO5 FMR1 FNDC3A FNDC3B FNIP1 FOXK1 FOXO4 FTO FUBP1 FUZ FZR1 GALK2 GALM GBF1 GCC2 GDAP1 GDI1 GIT2 GLE1 GLT8D1 GMIP GNAT2 GOLGA7 GOLM2 GPAT4 GPATCH2 GPR107 GPR161 GPR19 GRK5 GTF2I GUK1 H3-3B H3C6 HADHA HADHB HAPSTR1 HARS2 HCN3 HDC HEATR6 HELZ HEPACAM2 HERC1 HERC4 HERPUD2 HEXIM1 HEXIM2 HID1 HIF1AN HMG20B HNRNPH2 HOOK3 HOXD13 HP1BP3 HPCAL1 HPS6 HS3ST2 HSF2BP HSPA13 HSPA6 IBTK IDNK IFT70A IGFBP3 IGSF5 IKBKE IKZF5 IL24 IL27RA ILK INO80D INPPL1 INSM2 INTS1 INTS9 IP6K2 IQCF6 IRF1 IRF2BP1 ISCU ISY1 ITFG2 ITGB1 ITPRIPL2 JUND JUP KANSL1 KANSL3 KAT6A KCNJ15 KCTD10 KCTD13 KCTD15 KCTD18 KDM1B KDM4A KDM5A KDM8 KHNYN KIAA1191 KIF7 KIF9 KLC4 KLHL11 KLHL20 KLHL27 KLHL3 KLHL5 KLHL9 KMT2A KMT2C KMT2E KPNA1 KPTN KRABD4 KRTAP12-2 LACTB LAMTOR2 LCOR LDB1 LGI1 LINS1 LIPH LMAN2L LMBR1 LONP2 LRCH3 LRCH4 LRIG1 LRPAP1 LRRC15 LRRC28 LRRFIP2 LST1 LTBR LY96 LYRM7 LYSMD1 LZTS2 MAB21L2 MADD MAGED2 MAGEF1 MAN1A2 MAN1B1 MANSC4 MAP1LC3B MAP3K10 MAPK10 MAPRE3 MARCHF5 MARCHF7 MARVELD1 MATCAP1 MBD1 MBD6 MBTPS1 MCAM MCTP1 MDC1 MED12 MED12L MED13 MED23 MEIOSIN MERTK MFSD8 MICU1 MICU2 MICU3 MIER3 MKLN1 MKNK1 MKNK2 MLLT6 MOCS3 MON1A MORN2 MOSPD3 MRAS MSANTD2 MSL1 MSRA MTCL2 MTG1 MTHFR MTHFSD MTNAP1 MTURN MYD88 MYO1D MYO9B NAA30 NAA35 NAGK NAP1L2 NBPF11 NBR1 NCOR1 NECAP1 NEK3 NEU4 NF1 NGLY1 NIPBL NISCH NKTR NME7 NPEPPS NPHP3 NPRL3 NR1H3 NRF1 NRN1 NRXN1 NSMAF NTNG1 NUDCD3 NUDT12 NUDT13 NXT2 OAZ2 ODF2 OGG1 OLFML2A OR10C1 OTUD7B OTX1 OXSR1 P2RX1 PABPC5 PACS1 PAK4 PAX5 PCDHB4 PCM1 PCNX1 PCNX4 PCP4L1 PCYT1B PDE2A PDE6D PDE7B PDP1 PDZD11 PEX1 PGBD1 PGS1 PHF1 PHTF1 PIAS3 PIGM PIGO PIGP PJA1 PKP1 PLA2G15 PLCG2 PLEKHM3 PLGRKT PLIN2 PLIN3 PLPP6 PLXNA3 PLXNB1 PNPLA2 PNPLA4 PNRC2 POGZ POLA1 POLK POLM POLR2A POLR2C POU2F2 PPCDC PPIL6 PPP1R12A PPP1R21 PPP1R3F PPP2R1A PPP2R5B PPP2R5C PPT2 PRDM2 PRKACA PRKG2 PRLR PRPSAP1 PRR14 PRRC2B PRSS22 PSENEN PSTK PTGFR PTOV1 PTPN21 PTPN4 PTPRA PTRH1 PYURF QNG1 R3HDM1 RAB11B RAB13 RAB14 RAB28 RAB3GAP1 RAB4B RAB5A RAB5B RAB6A RAB9B RABGAP1 RAD52 RALGPS2 RANBP9 RAP1GAP2 RAP1GDS1 RASA1 RASGRP3 RB1CC1 RBBP6 RBBP8NL RBBP9 RBL2 RBM23 RBM33 RBM45 RBM4B RBM5 RBM6 RBMS1 RC3H2 RCOR3 RDM1 RELA RELL2 REST RFX1 RGS7 RHOBTB1 RHPN1 RIC1 RING1 RMND5A RNF103 RNF139 RNF141 RNF169 RNF170 RNF185 RNF214 RNF215 RNF38 RNF40 RNFT1 RPAP2 RPGR RPRD2 RRM2B RSF1 RSPRY1 RTTN RUSC2 RXRA RXRB SANBR SAP30L SBF2 SCAMP4 SCRN2 SCYL2 SDSL SEC22A SEC24B SEC24C SECISBP2L SEL1L SELENBP1 SENP1 SENP6 SENP7 SEPSECS SERAC1 SERF2 SERP2 SERPINI1 SERTAD2 SESN2 SGPL1 SHBG SIM1 SLC25A14 SLC25A51 SLC25A53 SLC30A9 SLC35A1 SLC35D1 SLC36A4 SLC38A6 SLC38A7 SLC38A9 SLC39A13 SLC48A1 SLC4A10 SLCO1A2 SLCO3A1 SMAD1 SMAD2 SMAP1 SMAP2 SMARCA1 SMARCAL1 SMARCE1 SMCR8 SMG9 SMUG1 SMURF2 SNAP25 SNN SNX15 SNX21 SNX29 SON SOS2 SPAST SPATA33 SPATS2 SPG7 SPIN1 SPMIP4 SPMIP9 SPOP SPPL2B SPPL3 SPSB3 SRPK3 SSBP3 SSBP4 ST6GAL2 ST7L STAG1 STAM2 STAP1 STING1 STK40 STON2 STRIP1 STRN STX11 STX17 STX5 STX7 STX8 STXBP3 SUCLA2 SUFU SUN2 SUPT20H SV2A SYF2 SYNRG TAB2 TAF11 TAF12 TAF6 TAF8 TAOK1 TAPT1 TATDN3 TAX1BP1 TBC1D10B TBC1D20 TCAF1 TCEA2 TCEAL5 TCEANC TCF25 TEAD3 TECPR2 TEFM TENM1 TEP1 TEX2 TFG TGFBR1 THAP3 THAP5 THG1L TIMM17B TINF2 TJAP1 TJP3 TM2D3 TM9SF1 TMEM128 TMEM184C TMEM187 TMEM234 TMEM240 TMEM43 TMEM50A TMEM50B TMEM53 TMEM60 TNFRSF11B TNIP1 TNIP3 TNKS TNKS2 TNRC18 TNRC6B TOM1 TOR2A TOX4 TP53BP1 TPGS1 TRAFD1 TRAM2 TRAPPC10 TRAPPC11 TRAPPC6B TRIM13 TRIM23 TRIM39 TRIM52 TRIP12 TRIP4 TRMO TRMT112 TRRAP TSC1 TSC2 TSC22D2 TSC22D4 TSPYL1 TTC14 TTC23 TTC32 TTC8 TTLL11 TTPAL TUBB1 TUBGCP6 TXNDC15 TYW2 UBE2Q1 UBE2Q2 UBL7 UBR3 UBTD2 UBXN4 UBXN6 UBXN7 UEVLD UFC1 UFL1 ULK3 UNC119B UNC5CL UNK UPF2 USE1 USP11 USP21 USP35 USP47 USP9X VAMP1 VARS2 VCF1 VCPIP1 VPS11 VPS13C VPS13D VPS36 VPS4B VPS50 VPS52 VPS8 WASF2 WDR11 WDR20 WDR25 WDR31 WDR45 WDR83 WFIKKN2 WIPF2 WNK1 WWP2 XKR7 XKR9 YBEY YIPF3 YTHDC2 YY2 ZBED11 ZBTB22 ZBTB34 ZC3H12C ZC3H7B ZDHHC17 ZDHHC22 ZDHHC7 ZFAND2B ZFP36L1 ZFTA ZFX ZFYVE16 ZKSCAN8 ZMAT5 ZMIZ2 ZMYND11 ZMYND8 ZNF112 ZNF132 ZNF155 ZNF182 ZNF189 ZNF200 ZNF211 ZNF213 ZNF22 ZNF222 ZNF226 ZNF234 ZNF235 ZNF254 ZNF264 ZNF292 ZNF358 ZNF383 ZNF41 ZNF414 ZNF415 ZNF419 ZNF428 ZNF446 ZNF500 ZNF518A ZNF524 ZNF530 ZNF532 ZNF579 ZNF585A ZNF586 ZNF600 ZNF606 ZNF618 ZNF621 ZNF623 ZNF627 ZNF629 ZNF653 ZNF671 ZNF688 ZNF689 ZNF691 ZNF707 ZNF708 ZNF71 ZNF75A ZNF76 ZNF773 ZNF776 ZNF790 ZNF791 ZNF805 ZRANB2 ZSCAN26 ZSCAN29 ZSWIM1

Column: 44318_2025_409_MOESM3_ESM.xlsx-regulonTargets-POU2F1
Genes (41): ADAM32 ADGRB2 AGMO ARID5B ASIC1 BUB3 C2CD3 C2orf72 CC2D1A CD44 CTF1 DDX25 DPH2 EGR2 FAM229B FASTKD1 FBXO48 FOXC2 GDF2 GPANK1 LGI1 MSS51 NDP NEK3 NFKBIB NIPAL2 PER2 PIF1 POM121C POU2F1 PRTFDC1 SCGB3A2 SLC25A19 TBC1D22A THAP7 THSD4 TOE1 USP49 WNT2 ZNF790 ZNF879

Column: 44318_2025_409_MOESM3_ESM.xlsx-regulonTargets-POU4F1
Genes (51): ABI3 ABTB3 ADRB3 ALX1 ANGPTL4 ARID5B C14orf39 C3orf80 CABP7 CHGA CLCNKB CPED1 CX3CL1 DENND3 EXOG FGF3 FRMPD4 GABBR2 GPR158 GUCA1B GUCY1A2 IFI44L IL11 INSM1 KCTD8 LANCL3 LYST NEFM NEK10 NFIA NTRK3 PCDH8 PLA2G7 PLD5 POU4F1 PTGER3 RAB26 RGS10 RGS6 RHBDL1 RIPPLY1 SEMA6C SHISA4 SLC9A9 SLITRK5 SORCS2 SRPX STARD8 SYCP2L TLX2 ZFP36

Column: 44318_2025_409_MOESM3_ESM.xlsx-regulonTargets-POU4F3
Genes (16): ADM ARHGAP22 CDH26 GRB14 KDELR3 MGAT4A NBPF3 NINJ1 NKX2-1 PLPPR1 POU4F3 PROM2 PXYLP1 SGIP1 SLC14A2 SLC22A3

Column: 44318_2025_409_MOESM3_ESM.xlsx-regulonTargets-PPARA
Genes (117): ABCC2 ACSL5 ADCY8 AFP AHSG AKAP5 AKAP6 AKR1D1 ALDH1L1 AMN ANKRD13B APOA1 APOA2 APOM AQP3 ASPDH ATP10B BANK1 BARX2 BHLHE40 BHMT C19orf18 CA4 CFAP69 CFB CHDH CIDEB CPM CPN2 CRHR2 CTSE DAGLA DIO1 DPYD DUSP9 EFCAB6 EGFR EML1 F10 F2 F2RL1 FABP1 FAM20C FGA FGFR4 FGG FTCD G0S2 GABRP GATM GPC3 GRM3 GSN HKDC1 HPN HPX IGSF1 INHBB KCNA1 KLHL3 KYNU LAMA2 LAMC2 LGR6 LRRC4C LTBP2 MAT1A MEP1A METAP1D MGAT4C MIA2 MLXIPL MMP1 MOB3C NGFR NT5C1A ODAM OLR1 PDE6A PLXDC1 PPARA PPEF1 PRKCB PRLR PTN PTPRZ1 RBP4 RHAG RNF128 SERPINA7 SEZ6 SIAE SLC13A5 SLC22A6 SLC26A1 SLC44A3 SLC44A4 SLC7A4 SLCO2B1 SMLR1 STEAP1 SYPL2 SYT8 SYTL3 TESC TFAP2B TFCP2L1 TMEM184A TMEM220 TMEM238 TMEM37 TMPRSS6 TNXB TTR UGT3A1 WNT9A ZNF385B

Column: 44318_2025_409_MOESM3_ESM.xlsx-regulonTargets-PPARD
Genes (10): CPXM2 DOK3 DRP2 LRRC10B NFE2 OR8D4 PPARD PVALB SCX TVP23A

Column: 44318_2025_409_MOESM3_ESM.xlsx-regulonTargets-PPARG
Genes (49): ADGRF1 AMBP ARAP2 ATP2B2 BEAN1 CDH6 CHRM1 CLDN1 CTSH CX3CL1 DGKH DIRAS2 DUSP9 ECEL1 EPHA3 FAM110C FGD3 GJA5 GRIK4 HNF1A HSD17B8 ICAM1 INA IRX6 KHK KLK7 KRT24 LSP1 LY6H MAFF OTC PAK6 PLAT PPARG PTPRT SACK1C SERPINA1 SERPINF1 SGIP1 SLC34A2 SLC43A2 SLC6A1 SLC7A7 SPINK1 STC1 TINAGL1 TNR TP73 TSNAXIP1

Column: 44318_2025_409_MOESM3_ESM.xlsx-regulonTargets-PPARGC1A
Genes (709): AAK1 AARD ABCC5 ABTB1 ABTB2 ACACB ACADVL ACHE ACO2 ACOT11 ACSF2 ACSL1 ACTA1 ACTA2 ACTC1 ACTN2 ACYP1 ADAMTS3 ADAMTS6 ADAMTSL1 ADAMTSL4 ADCY1 ADCY6 ADD2 ADGRB2 ADGRD1 ADGRG1 ADGRG2 ADPRHL1 ADSS1 AFF2 AK1 AKAP1 AKAP6 AKIRIN1 ALKBH5 ALPK2 ALPK3 ALX3 ANGPT1 ANK2 ANKRD1 ANKRD33B ANKRD9 ANO5 APCDD1L APOBEC2 ARAP1 ARHGAP26 ARHGAP42 ARHGEF9 ARK2N ARMCX6 ASB2 ASPH ASPNAT ASTN1 ATAD1 ATP13A3 ATP1A2 ATP1A3 ATP1B1 ATP1B2 ATP2A2 ATP2B2 ATXN1 AUH B3GALT2 BACH2 BARX2 BICC1 BMP10 BMP2 BMP5 BMP7 BTG1 BZW2 C11orf96 C14orf180 C16orf96 C1QL1 C6orf141 C8orf88 CA5B CACNA1C CACNA1D CACNA1G CACNB2 CADPS CAMK1G CAMK2D CAND2 CAPZA2 CARTPT CASZ1 CATSPER2 CAV2 CBX4 CBX8 CCDC141 CCDC80 CCR10 CCR9 CDC14B CDH13 CDH2 CDIN1 CDKN1B CELF2 CEND1 CHST11 CISD1 CKB CKM CKMT2 CLCNKA CLDN18 CLDN9 CLEC2A CLIC4 CLSTN2 CMYA5 CNN1 CNTNAP5 COL11A2 COL22A1 COL2A1 COL9A1 COQ10A CORIN COX17 COX7B COX7C CPEB2 CPEB3 CPEB4 CPNE4 CPT1B CREM CRHBP CRIP2 CRYAB CSRNP3 CSRP1 CSRP3 CTNNA3 CYFIP2 DAB1 DACT3 DCAF11 DDIT4L DDN DDX60L DENND4C DENND5A DENND5B DES DGKI DHRS7C DIXDC1 DLG3 DMPK DNAJB2 DNAJB4 DNAJC13 DNAJC6 DOK4 DOK6 DOK7 DOT1L DPF3 DPYSL3 DUSP26 DUSP5 DUSP6 DYRK2 DYSF E2F3 EDNRA EEF1A2 EFHC2 EGFLAM EGLN3 EHBP1L1 ELAPOR2 ENO1 ENO3 EPB41L1 EPB41L3 EPHA7 EPHB3 ERC2 ERCC1 ESRRA ESRRB ESRRG ETFB ETV1 ETV5 EXD2 EXOC3L4 EXTL3 EZH1 FABP3 FAM110D FAM222A FBN1 FBXL17 FBXL22 FBXO32 FBXO40 FBXW4 FCER1A FERMT1 FGF6 FGF7 FHOD3 FIGN FILIP1 FLNC FN1 FNIP2 FRAT1 FRMD3 FRMPD4 FSD1L FSD2 FXYD1 FXYD4 FYCO1 GAB3 GABBR1 GALNT5 GATA4 GATM GBE1 GDF11 GDF2 GFOD1 GIPR GKAP1 GM2A GOT1 GPR157 GPR162 GPR37 GPR61 GPT GYS1 HACD1 HAND2 HCN1 HCN4 HDAC5 HDAC9 HEG1 HEMK2 HERC3 HIF3A HIPK2 HIPK3 HIVEP2 HK1 HMCN1 HOXC5 HRC HRH2 HSPB1 HSPB2 HSPB7 HTR4 ID4 IDH2 IDH3A IFT81 IGFBP7 IL17B ILDR2 IMPA1 INAFM2 INHBA INPP5A INPP5J INSIG2 INTS6L IRAG1 ITGA7 ITGB4 ITPR1 JAG1 JMJD1C JPH2 KANK1 KAT6B KBTBD12 KBTBD13 KBTBD8 KCNA7 KCNH2 KCNH7 KCNIP2 KCNJ4 KCNMB1 KCNN1 KDM3A KDM6A KHDRBS2 KIAA0232 KIAA0513 KIF13A KIF1B KIF26B KLF12 KLHDC3 KLHDC8B KLHL13 KLHL14 KLHL2 KLHL21 KLHL24 KLHL30 KLHL31 KLHL38 KLHL40 KY L3MBTL4 LAMB2 LBH LDB3 LGI2 LHX2 LIMS2 LIPH LMBRD2 LMO3 LMO7 LMOD1 LMOD2 LMTK1 LMTK2 LNP1 LNX1 LPCAT4 LRAT LRRC20 LRRC4B LRRTM3 LTBP1 LTBP3 LURAP1 MACF1 MADD MAEL MAN1C1 MAN2A2 MAP1A MAPKAPK2 MAPKBP1 MARCHF10 MARCHF3 MARK1 MASP1 MAST2 MAT1A MATCAP1 MBOAT1 MCRIP2 MDH1 MDH2 MEF2A MEF2C MEF2D MEIS2 METRNL MFSD11 MGST3 MICAL3 MITF MLF1 MLLT3 MMD MMP15 MOB1B MPC1 MPP7 MPPED2 MRAS MSRB3 MTUS2 MXRA7 MYBPC3 MYBPHL MYEF2 MYH7B MYL2 MYL3 MYL4 MYL7 MYL9 MYLK3 MYO18A MYO18B MYO1D MYOCD MYOF MYOM1 MYOM2 MYRFL MYZAP NBEA NDRG2 NDUFA5 NEBL NES NEURL1 NEURL1B NEURL2 NEXN NFATC2 NFIC NID2 NIPSNAP3B NKX2-5 NKX2-6 NKX6-2 NLGN1 NLGN3 NMNAT1 NMNAT3 NMRK2 NNT NOPCHAP1 NOVA1 NOX4 NPEPL1 NPPC NPTN NREP NRXN1 NTF4 NXPH1 OAZ2 OBSCN OGDHL OSBP2 OSBPL3 PACRG PACSIN1 PALLD PALM2AKAP2 PAM PAX3 PCDH7 PCGF5 PCYT1A PDE1B PDE4D PDIK1L PDK1 PDK3 PDLIM5 PDLIM7 PEMT PER1 PFKFB4 PFKM PFKP PGM1 PGM5 PIK3AP1 PKIA PLA2G4D PLAGL2 PLCB1 PLCB4 PLCL2 PLD1 PLEKHA5 PLEKHO1 PLK3 PLN PLOD2 PLPPR4 PNKD POPDC1 POPDC2 POPDC3 PPARA PPARGC1A PPFIA4 PPP1CB PPP1R12B PPP1R13B PPP1R13L PPP1R14C PPP1R1A PPP1R3C PPP1R3F PPP1R3G PPTC7 PRDX1 PRDX2 PRICKLE1 PRKAA2 PRKAG2 PRKAR2B PRKCE PRKCH PROX1 PRSS23 PSEN2 PTBP2 PTGER2 PTP4A3 PTPN20 PTPRD PTPRK PYGB PYGL PYGM QKI RAB3IP RABGAP1L RASGRP2 RASL11B RASSF5 RBBP8 RBFOX2 RBM20 RBM24 RBMS3 RBPMS2 RCAN1 RCSD1 RD3L REPS2 RFTN1 RHOBTB2 RHOQ RIC8B RILPL1 RNF14 RNF207 RRAD RRAGD RTN2 RTN4RL1 RYR1 RYR2 S100Z S1PR1 SAMD4A SCART1 SCMH1 SDHA SDR9C7 SEC31B SELP SEMA3A SEMA5A SGCA SGCB SGPP2 SH3KBP1 SHD SIRPA SKIDA1 SLC10A6 SLC12A6 SLC15A2 SLC16A12 SLC16A3 SLC20A2 SLC25A12 SLC25A37 SLC25A4 SLC2A4 SLC30A3 SLC31A1 SLC41A1 SLC4A3 SLC8A1 SMARCD3 SMPX SMTNL2 SMYD1 SNAP25 SNAP91 SNTA1 SNX21 SOD3 SORBS1 SORBS2 SORT1 SPATA24 SPEG SPTB SPTBN1 SRF SRL SSBP2 SSH2 ST7 STAC3 STAMBPL1 STAT5B STAU2 STRIP2 STRN STUM STX16 SVIL SYCP2L SYNPO2L SYPL2 SYTL2 SYTL3 SYTL4 TACC2 TAGLN TBC1D4 TBR1 TBX2 TBX5 TCEA3 TCP11L2 TESC TET2 TFEB TGFB2 TGM2 THBS1 THBS4 TLE2 TLE6 TM7SF2 TMEM121 TMEM170B TMEM47 TMEM65 TMEM72 TMOD1 TMX4 TNFRSF12A TNIK TNNC1 TNNI1 TNNI3 TNNT2 TOB1 TP53INP2 TPM1 TPM2 TRAPPC9 TRDN TRIB1 TRIM24 TRIM54 TRIM55 TRIM9 TRMU TRPM3 TRPM4 TSC22D1 TSC22D3 TSPAN13 TSPAN2 TSPOAP1 TTC39A TTN TWIST1 TXK UGP2 UNC45B UNC80 UQCRC2 USP2 USP28 USP4 VAMP2 VCAN VDAC3 VEGFC VLDLR VSTM2L VSTM4 WFDC1 WIPI1 WNT11 XIRP1 XIRP2 XPR1 YPEL2 ZBTB37 ZBTB7C ZC2HC1A ZDBF2 ZDHHC21 ZEB1 ZFHX3 ZMAT4 ZNF219 ZNF385B ZNF385D ZNF436 ZNF438 ZNF608 ZNF704 ZNF827

Column: 44318_2025_409_MOESM3_ESM.xlsx-regulonTargets-PRDM16
Genes (33): ACVRL1 ADGRF5 CHST15 CMKLR1 DGKA DLL4 DNAH1 FAM178B FHL2 FLI1 GALNT9 GFOD1 GJA5 HSPG2 INPP5D LCP2 MAP4K1 PHLDA2 PLCB2 PPP1R16B PRDM16 PRND PTPRB RND1 SCN4B SLC37A1 SORCS3 STARD13 SYTL3 TCIRG1 TIE1 TNXB ZNF366

Column: 44318_2025_409_MOESM3_ESM.xlsx-regulonTargets-PRRX1
Genes (88): ADAM12 ADAMTS1 ALX4 ANK3 ARL4C ATP8B4 BNC2 CD36 CDC42EP3 CHRNA7 CLCN5 COL6A3 CXCL12 DIO2 DKK2 DLK2 EMX2 EVX2 FGF7 FGF9 FOSL2 FZD10 GABRA2 GDF6 GFRA2 GPR155 HOXA10 HOXA2 HOXA4 HOXA5 HOXA6 HOXA7 HOXA9 HOXB1 HOXB4 HOXB9 HOXC10 HOXC4 HOXC9 HOXD4 INHBA IRF1 ITGBL1 KCNMA1 KCTD12 KLF9 KLHL8 LEF1 LMO3 MAB21L3 MAMDC2 MEGF10 NDNF NFIX NPAS1 NRN1 NTRK2 OAF PAQR8 PDE1B PENK PGM5 PHOX2A PRRT4 PRRX1 PSD PTGER2 PTHLH RASGRF2 RELN RGS4 RSPO3 RSPO4 RUNX2 SAMD5 SEMA3C SHANK1 SLC6A2 SRPX2 SVEP1 TIPE3 TNS1 TOX TSHZ1 TSSK1B VIM ZFHX4 ZNF804A

Column: 44318_2025_409_MOESM3_ESM.xlsx-regulonTargets-PRRX2
Genes (120): ADAMTS12 ADCY5 ADRA1B ALDH1A2 AMER3 ANKRD63 ARVCF BAIAP2L2 BHLHE40 BOC BRINP1 C1QTNF1 CABP7 CADM1 CD82 CDH23 CEP126 CLDN2 CNTFR COL2A1 CPAMD8 CPB1 CROT DAB1 DACH1 DDIT4 DHRS7C EBF3 EFR3B EMILIN1 EPHB2 EPHB6 FOXC2 FOXF2 FOXL2 FOXP1 FZD4 GCNT2 GFI1B GFRA2 GLI1 GPSM1 GRB14 HAPLN3 HECTD2 HEY1 HMGA2 HOMER3 HTRA1 ID3 IGDCC4 IL17REL IQGAP2 JAG1 KCNAB1 KCNB2 KCNK3 KRT80 L3MBTL1 LIX1 LTBP4 MAPK10 MEIS1 METRN MICALL2 MN1 MRAP2 N4BP2L1 NAV1 NEO1 NFATC4 NGEF NHS NKX3-1 NOS2 NTF3 PAK6 PANX2 PARD3B PBX3 PCDHGA11 PDGFRA PGF PIK3R3 PLCE1 PLCH1 PLP1 PMFBP1 POU6F2 PRKD1 PRRX2 PTGIS RARB ROBO3 SALL1 SCN4A SCN5A SDK2 SEC14L6 SFRP1 SFRP5 SIX4 SLC17A8 SLC29A4 SLC32A1 SMOC1 SORL1 SPATA13 SPOCK3 TEF THBS2 TIPARP TLDC2 TMEM132C TMTC1 TNNT3 TTC39C WDR86 WHRN ZNF385A

Column: 44318_2025_409_MOESM3_ESM.xlsx-regulonTargets-RAD21
Genes (301): ACBD7 ACTL6A ACTR1A ADAMTS8 AKAP8 ALG11 ANLN ANP32E APOLD1 ARFGAP3 ARHGAP11A ARHGAP11B ARHGAP19 ARHGAP21 ARHGAP33 ARHGEF39 ARL6IP1 ARMC1 ASF1B ASPM ATF2 ATP11B AURKA AURKB BCL2L12 BMI1 BUB1B BUB3 C2orf76 C5orf34 CALM2 CANT1 CAPZA1 CCAR1 CCDC167 CCDC61 CCDC88A CCNB2 CCNF CCNG2 CCR9 CDC20 CDC25B CDC25C CDCA2 CDCA3 CDCA8 CDH7 CDK1 CDK11B CDK16 CDK19 CDKN1B CDKN2D CDKN3 CENPF CENPI CENPT CENPU CEP112 CEP152 CEP41 CEP44 CEP55 CHEK2 CHTF18 CILK1 CIT CKAP2 CKAP2L CKAP5 CKS1B CKS2 CTTNBP2 DCAF7 DCLRE1C DCP2 DLGAP5 DUSP19 DUSP8 DYNLL1 EBAG9 ECT2 EHF EID3 EMC9 ENHO ESPL1 ETAA1 FAABTP FAM110A FANCD2 FARP2 FBXL7 FBXO30 FBXO43 FNBP4 FOXC2 FOXL1 FOXM1 FOXO1 FRMD8 FUZ FZR1 G2E3 GAS2L3 GCC1 GEN1 GPR68 GPR85 GPRASP1 GPSM2 GRK6 GTF2E1 GTSE1 GUCY1A2 H2AC11 H2AX H3C8 HAGH HCFC1 HEBP1 HJURP HMGB2 HMMR HNRNPA0 HNRNPA2B1 HNRNPH3 HNRNPUL2 HP1BP3 HSPA13 HYLS1 IKBIP INCENP IRF2BP1 KANTR KATNBL1 KBTBD2 KCTD9 KDM3A KIAA0586 KIF14 KIF18B KIF20A KIF24 KIFBP KIFC1 KNSTRN KPNA2 LBR LENG1 LMAN2L LRRC14 LRTOMT MAMSTR MAP3K1 MAPK8 MDC1 MED30 MEGF11 MEGF9 MEIOC MEPCE MEX3C MEX3D MGAT2 MKI67 MPHOSPH9 MSH5 MTCL2 MYB MYEF2 MZT1 N4BP2 NCAPD2 NCAPG NCAPH NCOA6 NDE1 NEK2 NFU1 NGF NIPBL NLGN3 NLRP9 NRF1 NUCKS1 NUMA1 NUP93 NUP98 NUSAP1 ODF2 PAK2 PAK4 PBK PCF11 PCNT PHF19 PHF20 PIF1 PIM3 PIN1 PLD1 PLK1 PNOC PNRC2 PPM1B PPP2R5C PPP2R5D PPP2R5E PPP6R3 PRELID2 PRELP PRR11 RAB8A RABL3 RAD21 RANGAP1 RASGRP2 RB1CC1 RBM12B RBM23 RBMX RCCD1 REEP4 RHEB RHNO1 RNF169 RNF26 RNF6 RNFT2 ROCK1 RP2 RPE S100A5 SACK1D SAMD11 SEC14L4 SEC22C SFPQ SIAH1 SKA2 SLC26A2 SLITRK5 SLX4 SMC4 SNN SNX21 SORT1 SPC25 SPDL1 SRCIN1 SS18 STK11 STK26 STMN1 STMN4 SUN2 SUV39H1 TACC3 TAF8 TAPT1 TGFBR1 THAP5 TOP2A TPX2 TRAF6 TRERF1 TRIM59 TROAP TTC21B TTC7B TTK TUBA1C TUBB4B UBALD2 UBE2C UBE2T UNC5A USP13 USP16 USP21 VEZF1 VPS4B WAPL WDR62 WEE1 YPEL1 ZC3H6 ZCCHC14 ZFYVE21 ZKSCAN5 ZNF12 ZNF185 ZNF266 ZNF318 ZNF559 ZNF653 ZNF689 ZNF79 ZSCAN5A

Column: 44318_2025_409_MOESM3_ESM.xlsx-regulonTargets-RARA
Genes (30): ADARB2 ADCYAP1 ARHGAP27 ARHGEF6 ASB5 ASTN2 CRYZL1 CYRIA FAM110D FERMT3 FLI1 FMNL1 IL16 MCHR1 MMRN1 MYOG NEU4 NRN1 OPTC PCDHA3 PDE4B PGC RARA RHEBL1 RHOJ SELE SIPA1 STARD8 TRNP1 WNT9B

Column: 44318_2025_409_MOESM3_ESM.xlsx-regulonTargets-RARB
Genes (36): ALDH1A2 ANK3 CA3 CD82 CELF2 COL2A1 DEGS2 DOCK9 DSCAML1 EPHA6 FGF10 GATA3 GPRIN3 IRX3 KCNAB1 KCNN1 MCC MEIS1 METRN MMP16 NHS PAK6 PGAP4 PMFBP1 PRICKLE1 PTGIS RARB SCMH1 SCN8A SMOC1 SORL1 SP6 SPOCK3 STX1B TMEM190 TNFRSF11A

Column: 44318_2025_409_MOESM3_ESM.xlsx-regulonTargets-RARG
Genes (7): ATP10D BCL6 CCDC15 PCDH10 PEX6 RARG ZNF827

Column: 44318_2025_409_MOESM3_ESM.xlsx-regulonTargets-RAX
Genes (38): ADGRG1 ANKRD35 APC2 ARHGEF4 CACNG7 CNTN5 DPYSL5 FEZF1 FJX1 HESX1 HOXB7 KCNN3 LHX2 LRRC37B MARCHF4 MATK MMP24 PCDHB12 PLAT PPP1R17 RAB30 RAX RTL1 SIX3 SOX2 SOX21 SSUH2 STAT4 STK32C STYK1 SYT11 SYT3 TMEM63A TOX TRIL TRPM3 VGLL3 WNT3A

Column: 44318_2025_409_MOESM3_ESM.xlsx-regulonTargets-REL
Genes (60): ACKR5 ACVR1C ACVRL1 ADGRF5 ANKS1B BCL6 CBX7 CCDC125 CD79B CGA CPLX2 CSGALNACT1 CYP1A1 DCT DMRT2 DPP10 EHF ELAVL4 FAM107A FAM124B FAM167B FGF3 GALNT18 GBX2 HES5 HSPA6 INHA KALRN KCNQ4 KL MADCAM1 MARCHF11 MARCHF4 MBNL2 MEI4 MMP9 NMNAT3 OLIG1 OR52N1 PAEP PDGFB PLCL1 PLEKHG1 PLSCR2 PRDM16 RAB3A REL RET RFTN2 S100A2 SEMA3D SERTAD4 SHH SLC9A2 SOX3 TLX1 TNFSF10 TXK UNC5CL ZNF366

Column: 44318_2025_409_MOESM3_ESM.xlsx-regulonTargets-RELB
Genes (176): ABCA4 ACTA1 ADM AMZ1 ANGPTL4 AOX1 ARHGAP9 ARID5A ARMC12 ASIC1 ATG16L2 BBC3 BCL3 BIRC3 BNIPL C11orf87 CACNA1G CAMK1 CBFA2T3 CBX8 CCDC107 CCKAR CCL2 CD24 CD36 CD58 CD69 CDH13 CDKN1A CEPT1 CGA CHRM3 CLEC12A CRH CROT CRX CSF1 CX3CL1 CX3CR1 CXCL1 CXCL10 CXCL2 CXCL3 CXCL5 CYP26B1 CYP2E1 DENND2D DGKA DGKG DIRAS3 DRAM1 DUSP14 EBI3 EDA2R EFCAB13 ERVMER34-1 EVA1C F2RL1 FAM178B FAS FGF11 FGF23 FLT1 FLT4 FMNL1 FOXI3 GIMAP6 GIMAP8 GNG7 GPR68 GRID2 GRIN2D GRM7 HID1 HMCN2 ICAM1 IFI44 IFIH1 IKBKE IL16 IL32 IL4I1 IL6 INA INSM1 JPH3 KCNK1 KCNV1 KLK10 KREMEN2 LAG3 LAPTM5 LAX1 LIMS2 LTB LY75 LYPD2 LYZ MAGEC3 MCF2L MCTP1 MIF4GD MOB3C MYB MYCL NAAA NDST3 NFKB2 NFKBIE NLRP1 NPPA NRROS OR12D2 OR52H1 P4HA2 PAQR9 PDE4C PHLDA2 PLA2G4A PLA2G4C PLCD1 PNMA3 PRDM8 PROCR PRUNE2 PSD2 PTGER3 PTGES PTPRB PURG RAB7B RASGEF1B RELB REN RNF19A ROBO4 RRAS RTL1 S1PR1 SAXO4 SCUBE1 SELE SERPINB1 SGK1 SHE SLC18A2 SLC1A4 SOST SOX18 SPOCD1 SSUH2 STX1A STX1B SYNC SYNGR3 SYT11 TACR1 TACSTD2 TAGLN TAPT1 TDRD10 TIMP3 TMC5 TMCC2 TMEM86A TNFRSF14 TNFRSF9 TNIP1 TOX3 TRIM46 TSPAN10 UNC13C XIRP2 ZNF226 ZNF227 ZNF239

Column: 44318_2025_409_MOESM3_ESM.xlsx-regulonTargets-REST
Genes (101): ABL1 ACVR1B ADAM20 AGR2 AKAP8L ARHGEF11 ARHGEF2 ARMCX3 ATG2A ATP6V0A1 BRD10 CCDC120 CCDC146 CHD2 CHI3L2 CHRM1 CLHC1 COXFA4L3 CRACDL CYP2R1 DAB2 DMD DPH1 DUSP4 DYRK2 EPC1 ERC1 FAT2 FBXL20 FBXO11 FHIT FOXI3 FOXO3 GOLGA8B HERC4 IL11RA KATNIP KCNN1 KCTD15 KDM2A KDM5B KIDINS220 KIZ KLHL14 KLHL24 KLHL28 KLHL42 KLRG2 KLRK1 KMT2E LRRC24 LRRC37B MNX1 NBEA NFAM1 NFE2 NIPBL NPAS1 NRK ORMDL3 PCF11 PHF1 PHLDB3 PIK3CA PLXNA3 PPP1R21 PRKCE RAPGEF3 RC3H1 REST RIT2 RSF1 SATB1 SERTAD2 SLC13A2 SLC13A3 SOCS5 SPEF2 TMEM145 TMEM94 TP53BP1 TSHR UBR2 VGLL4 WDTC1 ZBTB20 ZBTB41 ZBTB7B ZGLP1 ZMYM5 ZMYND11 ZNF189 ZNF232 ZNF260 ZNF345 ZNF367 ZNF462 ZNF674 ZNF780B ZSCAN18 ZSWIM3

Column: 44318_2025_409_MOESM3_ESM.xlsx-regulonTargets-RFX2
Genes (31): ADORA2B CDH6 CPEB1 CPED1 ERCC4 ERN1 GABRE GFOD1 INA KCNA1 LPAR3 MAST1 MBP MTNR1B MUC1 NKX1-2 PALM PAX9 PDE1A PTPRN RFX2 RGS4 RTN1 SDR16C5 SEMA3D SPEM1 SRPX2 SSX2IP TRPM6 USP18 VCF1

Column: 44318_2025_409_MOESM3_ESM.xlsx-regulonTargets-RFX3
Genes (81): ACKR5 AGRP ALX1 AOC1 BEND5 BTBD19 BTN2A2 CAMKK1 CCDC191 CCDC40 CD38 CDH18 CDKL2 CELF3 CGA CHRDL1 CRYZL1 DCLRE1C DLG4 DPP10 DYNC2H1 EBF3 EGFR EHF ELAVL4 EVA1C EXOC4 GARIN5A GBX2 GPR173 GUCY2F HDX IGSF9 IKZF4 KCND1 KRT15 LHFPL1 LHPP LINGO2 LMTK1 LRRC23 MAP2K5 MYRFL NAT2 NEDD4L NFATC4 NR2F2 PACS2 PCDHA11 PCDHA5 PLEKHG5 PPP1R17 PPP1R3E PRPH PTPRZ1 RASGRP1 RASGRP4 RFX3 RNF144B RNF148 SEMA3D SKOR1 SLC8A3 SOX3 ST6GAL2 STX17 SYT4 TAGLN TMEM8B TRIM46 TTC12 TTLL6 TVP23A TXK USH2A WDR31 ZC3H12B ZNF594 ZNF713 ZPLD1 ZSCAN31

Column: 44318_2025_409_MOESM3_ESM.xlsx-regulonTargets-RFX5
Genes (40): ACOXL ACSBG1 ADGRB2 ALX3 AQP7 ARX BEND6 C19orf81 CACNA1G DPYD DYRK1B GPR39 GPR65 GRIK3 KCNMA1 LINGO2 LRRC20 MXD4 NCKAP5L NCMAP NECTIN4 NEGR1 NOS3 NXPH1 PEBP4 PIK3R3 POLD4 POU4F1 PRR5L RFX5 RTN4RL2 SELL SLC6A1 SLC6A12 SLCO3A1 SLCO4C1 TP53INP1 TPPP TRPC3 WNT10B

Column: 44318_2025_409_MOESM3_ESM.xlsx-regulonTargets-RFXAP
Genes (46): ABCA4 ABCA9 AGTR2 AK5 BICDL1 CCDC182 CLXN CRYGB DNAAF8 DRC4 FAM107A FAM43B FOXE3 GALNTL6 H2AC1 H2BC1 IL20RA INA MFSD2A MUC1 MYRFL NR3C2 NXNL2 OSBPL3 PCDH9 PCDHB14 PDGFRL PTCHD1 RFXAP RGS8 SEMA3D SEMA4A SERPINB2 SHOX2 SLC14A2 SLC51A SPN SRPK3 TGFA TIFA TNFRSF1B UBE3D UPB1 USP50 ZCCHC12 ZNF169

Column: 44318_2025_409_MOESM3_ESM.xlsx-regulonTargets-RORA
Genes (54): ABCA9 ADGRG1 BTBD19 CD3G CDH12 CLUL1 CORO1A DENND1B DIO3 DRGX GABRR2 GRIK3 GUCY1A2 HOXA7 HTR1D HYAL1 IGSF9B KATNAL2 KCNN1 KIF24 KIRREL2 KLK10 LETM2 MARCHF3 MAST1 NAPEPLD NMU NPTX2 ORAI3 PCDH15 PCSK1 PDGFRL PI16 PIK3R6 POU4F1 PPM1E PTGER3 REV3L RGS7BP RNF43 RORA SAMD5 SCN7A SETD9 SKAP2 SLC26A5 ST8SIA6 STAMBPL1 SULT4A1 TMEM132D TPH1 TRAF1 VSX2 ZNF648

Column: 44318_2025_409_MOESM3_ESM.xlsx-regulonTargets-RORC
Genes (15): ADGRB1 CBLN1 DAAM1 GPR20 IFFO2 LRRN1 MESP1 NR4A1 PKP3 RORC RUNX1 SEC14L2 SOCS1 TBX6 TRABD

Column: 44318_2025_409_MOESM3_ESM.xlsx-regulonTargets-RREB1
Genes (20): ATP12A DOK1 FIBCD1 HIVEP2 IGSF9B KCNN3 KRABD4 LMCD1 MDGA1 NATD1 NDRG1 PLEKHG1 RREB1 SCN1B SCN3B SH2B2 SLC9A3 TNNT3 TSC22D4 TSPEAR

Column: 44318_2025_409_MOESM3_ESM.xlsx-regulonTargets-RUNX1
Genes (34): BCL11B BCL6B CALML4 CAMKK2 CBLN1 CYP3A7 EIF2AK3 FBXO8 GPR176 GSC IL2RB KANK2 KCNH5 LGALS12 LINGO1 MAPK8IP2 NMNAT2 NRN1L PABIR1 PHLDA2 PLAC8L1 PLEKHM3 PLLP PTRH2 PURA RORC RUNX1 SERTAD1 SLC12A4 SLC68A1 SMIM10L2B SPRYD3 TONSL ZNF501

Column: 44318_2025_409_MOESM3_ESM.xlsx-regulonTargets-RXRA
Genes (205): ABCG8 ADARB1 ADARB2 ADCY7 ADCY8 ADCYAP1R1 ADRA1B AFP AGT AGXT AHNAK2 ALB ALDH1A1 AMBP AMER2 AMPH ANK1 ANPEP APOA1 APOC3 AQP5 AQP9 ARHGAP27 ARHGEF4 B3GLCT BCAM C11orf21 C19orf81 C2CD4A C2CD4C CABP7 CADM1 CALCR CAMK2N1 CAT CBLC CBLN2 CBX2 CCR6 CD5 CDC50B CDH22 CDH6 CDH7 CEBPA CGA CGN CLDN19 CLDN2 COL16A1 CRB3 CRIP3 CSPG4 CTSO CYP3A4 DAB2IP DCC DGAT1 DLX4 DNAJC22 DPP6 DRD2 EHF EPS8L3 ERBB3 ERICH4 F2 FBP1 FGF19 FMO4 FNDC4 FSTL4 FTCD GABBR2 GBX1 GBX2 GDPD3 GFRA2 GJB1 GPRIN2 GPSM1 GRIA2 GRIK2 GRM1 GRPR GSDMA GSTA1 HAMP HAPLN3 HDDC3 HNF1A HNF4A HOOK2 HRH1 HSD17B2 HSPA12A IKBKE INSRR ISM1 ISYNA1 KALRN KCNA2 KCNJ2 KLB KRABD3 KRT9 LGR6 LRRC31 MAFA MAFB MAOB MICALL2 MLXIPL MMP17 MOGAT3 MRGPRF MS4A10 MYBPC2 MYH14 MYOM3 NEFH NHS NXPH3 NXPH4 OCA2 OLFM2 OTUB2 OXTR P2RY14 PAH PDE6C PDE8B PDGFC PDGFD PDZK1 PGCKA1 PIGQ PIGZ PLCH2 PLEKHB1 PLG POU6F2 PPP1R1B PRAP1 PRG2 PRLR PRR35 PRSS12 PTGDS RAB25 RAB26 RAPGEFL1 ROBO3 RTN4RL1 RXRA SAMD3 SDK2 SELP SERPINA1 SERPINA6 SERPINF2 SLC17A1 SLC22A7 SLC23A1 SLC29A4 SLCO2B1 SMIM10L2B SMPD3 SOX3 SOX9 SPINK1 ST14 STARD9 STPG3 SUSD2 SYT2 SYT7 SYTL1 TCEANC TDRD1 TF TGM1 TGM3 TMPRSS6 TNMD TP73 TSPO2 TTLL10 TTYH2 TYRO3 UGT1A1 ULK3 VNN2 VSTM2B VWA5B1 WDFY2 WDR86 WHRN ZBTB7B ZFTRAF1 ZNF19 ZNF396 ZNF423 ZNF700 ZNF860

Column: 44318_2025_409_MOESM3_ESM.xlsx-regulonTargets-RXRB
Genes (5): ACSL6 CCDC85A ELOVL4 LYST TDRD15

Column: 44318_2025_409_MOESM3_ESM.xlsx-regulonTargets-RXRG
Genes (522): ABAT ABCC5 ACACB ACO2 ACSF2 ACSL1 ACSS2 ACTA1 ACTN2 ACTN3 ADAMTSL4 ADCY5 ADGRB2 ADGRD1 ADGRE5 ADPRHL1 ADRB2 ADSS1 AGL AK1 AKAP6 ALDH4A1 ALPK2 ANK2 ANPEP APOBEC2 AQP7 ARHGAP15 ARHGAP31 ARHGAP5 ARHGEF9 ARL15 ARL6IP5 ASAH1 ASB10 ASB16 ASB2 ASPH ASPNAT ATF3 ATOSA ATP1A1 ATP1B1 ATP1B2 ATP2A2 ATXN1 BARX2 BCAM BGN BZW2 C12orf75 C14orf180 C1orf105 CACNA1C CACNA1G CACNA1I CACNB2 CADPS CALCOCO1 CAMK2B CAND2 CAPN3 CARTPT CASQ1 CAST CATSPERG CAV2 CCDC141 CCDC69 CCR9 CDH2 CDH23 CDH3 CDIN1 CFL2 CHCHD10 CIDEA CIRBP CKM CKMT2 CLDN9 CLIC5 CMYA5 CNOT12 CNTN3 COL14A1 COL22A1 COL9A1 CORO2B CORO6 COX14 COX6A2 CPNE5 CPT1B CRIP2 CRYAB CSRP3 CTNNA3 CTNNBIP1 CYB5R3 CYFIP2 CYP2J2 CYP46A1 DCAF6 DDN DES DKK3 DMP1 DMPK DNAAF9 DNAJB2 DUSP10 DUSP26 ECHDC2 EEF1A2 EFCAB13 EGR1 EGR2 EGR3 EHD1 EHD4 ENO3 ENO4 ENOX2 ENTREP1 EPB41L1 EPB41L3 EPDR1 EPHA4 EPM2A EPS15 ETFDH EXOC3L4 EXTL3 EZR FABP3 FAM217B FAM227B FAM78A FBN2 FBXL22 FBXO40 FBXW4 FERMT1 FGF13 FGF16 FH FHL2 FHOD3 FILIP1 FITM1 FLNC FOS FOSB FOXO6 FRMD3 FRMD4B FSD2 FXYD1 FXYD6 GAB1 GATM GDF2 GJA3 GNG12 GP1BB GPC1 GPD1L GPR153 GPR61 GPX5 GRIA1 GRIK3 GSN GXYLT2 GYG1 HACD1 HADHA HCK HCN4 HCRTR1 HERC3 HHATL HIF3A HIPK3 HIVEP2 HS3ST2 HSPB1 HSPB2 HSPB6 HSPB7 HSPB8 ICA1 ID2 IDH2 IGSF9B INHA INPP5A INPP5J INTS6L IRX4 ISOC1 ITGB3 ITSN2 JUN JUNB KAT2B KBTBD8 KCNA4 KCNA5 KCNH7 KCNK3 KCNMB1 KCNQ1 KCNQ5 KCNRG KIAA0513 KIF26B KLHDC3 KLHDC8B KLHL21 KLHL30 KLHL31 KLHL38 KLHL41 KY L3MBTL4 LAMA2 LAMA4 LAMB2 LBH LDB3 LEFTY1 LGI2 LIMS2 LINGO1 LIPH LMO7 LMOD2 LRRC10 LRRC20 LRRC38 LRRC39 LRRC66 LTBP2 LTBP3 LYRM9 MAB21L3 MACROD2 MAGI1 MAPK4 MAPRE3 MASP1 MAST4 MATN2 MB MDH1 MEF2A MEIS2 MGST3 MICAL3 MITF MLF1 MMP15 MROH7 MSRA MSS51 MTERF2 MTSS1 MTURN MTUS1 MTUS2 MVP MYBPC3 MYH7 MYH7B MYL2 MYL3 MYL4 MYL7 MYL9 MYLK3 MYO18A MYO18B MYOM1 MYOM2 MYOZ1 MYOZ2 MYPN MYZAP NANOS3 NAV2 NCOA4 NDRG2 NDRG3 NDUFA10 NDUFA5 NDUFC1 NDUFS2 NDUFV1 NEB NEBL NEK7 NEURL2 NEXN NFATC2 NFIA NFIC NFKB1 NFYB NGEF NHSL1 NKX2-5 NNT NOG NPEPL1 NPNT NPPA NPTXR NR4A1 NRGN NRL NTM NUBPL OBSCN OBSL1 OSBP2 P2RX1 P2RY14 PACS1 PAM PBXIP1 PCGF5 PDE4D PDGFD PDLIM5 PEX5L PFKP PGAM2 PGM1 PGM5 PHACTR1 PHACTR3 PHF20L1 PHKA2 PHTF2 PHYHIP PIGZ PINK1 PLCB4 PLN PLPP7 PLXNA4 PMVK PNKD PNMT POPDC1 POPDC2 POPDC3 PPARGC1B PPFIA4 PPP1R12B PPP1R13B PPP1R14C PPP1R3A PPP1R3B PPP1R3C PPP1R3G PPP1R9A PPP2R2B PPP2R5A PRDM11 PRDM16 PRICKLE1 PRKAG2 PRKAR2B PRNP PROX1 PTPN20 PTPRD PYGB PYGM RAB40B RABGAP1L RASSF5 RBFOX1 RBPMS2 RCAN1 RCAN2 REEP1 REEP6 RGS4 RGS5 RHOQ RIMBP2 RIN2 RNF115 RNF207 ROBO3 RRAD RRAGD RTN4 RTN4RL1 RXRG RYR2 S100A4 S1PR1 SAMD4A SCN5A SCP2 SDHA SEMA3C SGCA SGMS1 SGPP2 SH3GLB2 SH3PXD2A SIRPA SLC16A7 SLC20A2 SLC25A12 SLC25A4 SLC2A4 SLC4A3 SLC8A1 SLCO3A1 SLIT3 SMARCA1 SMCO4 SMIM19 SMPX SMYD1 SNAP25 SNAP91 SNED1 SNTA1 SNX21 SOCS3 SORBS2 SORCS3 SPEG SPINK5 SPTB SRL STAC3 STARD13 STK39 STRIP2 SVIL SYNC SYNGR1 SYPL2 SYTL4 TAB2 TACC2 TANC1 TBC1D8 TBKBP1 TBX2 TCAP TCEA3 TCP11L2 TCTA TFEB TGM2 TIMP3 TMCC2 TMEM117 TMEM127 TMEM132E TMEM163 TMEM72 TMOD1 TNK2 TNMD TNNC1 TNNC2 TNNI1 TNNI2 TNNI3 TNNT2 TNS1 TPM1 TPPP TRDN TRH TRIM54 TRIM55 TRIM63 TRIM8 TRIOBP TRPC3 TSC22D4 TSPAN2 TSPAN32 TSPAN7 TSPAN9 TTC39A TTN TXK TXLNB UACA UBXN10 UNCX UQCRC2 USP13 USP2 VSTM2L WNT2 WNT5B WWP2 WWTR1 XIRP1 XK YPEL2 ZBED3 ZBTB47 ZFP36 ZFP36L1 ZMAT1 ZNF436 ZNF704

Column: 44318_2025_409_MOESM3_ESM.xlsx-regulonTargets-SHOX2
Genes (65): ABTB2 ATRNL1 CALB1 CDH4 CHST1 CNGA4 CNTNAP5 COBLL1 COL5A2 DGKE DKK1 DKK4 DLX3 DNAJC15 DNER ENOX1 EOGT EVX1 FMOD FOXB1 FST GRPR HTR7 KCNJ2 KCNJ5 KCNV1 KL KRT17 LGR5 LMCD1 LYPD1 MME MSX1 MSX2 NAV2 NKD1 NOS1 NR0B1 NRG1 NTN1 NTRK1 NXPH4 PAX2 PCDH18 PDZRN4 PIK3R5 PITX1 PLAGL1 PRSS35 PTAFR PTCHD1 RGS13 RHBDF1 RHOBTB3 RND3 SHOX2 SLPI SP5 SP6 ST8SIA4 STC1 TENM2 TNP1 WDR72 ZDHHC2

Column: 44318_2025_409_MOESM3_ESM.xlsx-regulonTargets-SIN3A
Genes (48): AMZ2 ATF7 BLCAP C8orf88 CSPP1 DOCK3 DTNB EPHX3 FIZ1 GAN GTF2IRD1 ISLR2 ITGB2 KDM2B KRABD3 KSR2 LRRC75A LRRC75B MBP MED12L METRN MGA MINK1 MTHFSD NAPEPLD NFATC1 NR2C2 NRXN3 OSGIN1 PDE8A PHF13 POLRMT PTPRS RGS17 SALL1 SH2B2 SIN3A SLC12A5 SUGP2 SYF2 TAF4B TFDP2 TMEFF1 TTI1 TXNDC16 USP49 ZKSCAN5 ZNF213
